Paper: PMC6546744 (part 8 of 11)
Gene lists read by software from the paper's tables and supplementary files (Rummagene). Names were converted to human gene symbols, whatever the organism studied; row order is not kept.

Column: 41467_2019_10307_MOESM5_ESM.xlsx-D341andD425-Unnamed_320
Caption: Across both lines, the essential genes exploited by BETi were enriched for members of **3**  Supplementary Data 3
Genes (5): NDRG4, RAPGEF3, PRNP, CLCNKA, IFITM2

Column: 41467_2019_10307_MOESM5_ESM.xlsx-D341andD425-Unnamed_321
Caption: Across both lines, the essential genes exploited by BETi were enriched for members of **3**  Supplementary Data 3
Genes (5): CLDN14, PLPBP, IFITM3, RBBP9, NEB

Column: 41467_2019_10307_MOESM5_ESM.xlsx-D341andD425-Unnamed_322
Caption: Across both lines, the essential genes exploited by BETi were enriched for members of **3**  Supplementary Data 3
Genes (5): RBM4, IGBP1, NFKB2, PRPF8, CLDN5

Column: 41467_2019_10307_MOESM5_ESM.xlsx-D341andD425-Unnamed_323
Caption: Across both lines, the essential genes exploited by BETi were enriched for members of **3**  Supplementary Data 3
Genes (5): IGSF23, NFKBIZ, RBM41, PSAP, CLDN9

Column: 41467_2019_10307_MOESM5_ESM.xlsx-D341andD425-Unnamed_324
Caption: Across both lines, the essential genes exploited by BETi were enriched for members of **3**  Supplementary Data 3
Genes (5): IL15, RBMS2, PSMB9, NFYC, CLEC2A

Column: 41467_2019_10307_MOESM5_ESM.xlsx-D341andD425-Unnamed_325
Caption: Across both lines, the essential genes exploited by BETi were enriched for members of **3**  Supplementary Data 3
Genes (5): RBMS3, IL23A, CLEC3A, PTGR1, NGF

Column: 41467_2019_10307_MOESM5_ESM.xlsx-D341andD425-Unnamed_326
Caption: Across both lines, the essential genes exploited by BETi were enriched for members of **3**  Supplementary Data 3
Genes (5): NINJ1, CLEC3B, RCOR2, PTP4A1, INHA

Column: 41467_2019_10307_MOESM5_ESM.xlsx-D341andD425-Unnamed_327
Caption: Across both lines, the essential genes exploited by BETi were enriched for members of **3**  Supplementary Data 3
Genes (5): RDH11, INHBC, PTPN23, CLEC4G, NKAIN4

Column: 41467_2019_10307_MOESM5_ESM.xlsx-D341andD425-Unnamed_328
Caption: Across both lines, the essential genes exploited by BETi were enriched for members of **3**  Supplementary Data 3
Genes (5): INHBE, PTPRE, CLIC5, NKX2-8, RECQL5

Column: 41467_2019_10307_MOESM5_ESM.xlsx-D341andD425-Unnamed_329
Caption: Across both lines, the essential genes exploited by BETi were enriched for members of **3**  Supplementary Data 3
Genes (5): NME6, CLIC6, INPP5J, REM2, PTX3

Column: 41467_2019_10307_MOESM5_ESM.xlsx-D341andD425-Unnamed_330
Caption: Across both lines, the essential genes exploited by BETi were enriched for members of **3**  Supplementary Data 3
Genes (5): INTS9, RFTN2, CLIP2, PYGB, NMI

Column: 41467_2019_10307_MOESM5_ESM.xlsx-D341andD425-Unnamed_331
Caption: Across both lines, the essential genes exploited by BETi were enriched for members of **3**  Supplementary Data 3
Genes (5): PYGL, NOS1AP, IP6K2, RFX5, CLK4

Column: 41467_2019_10307_MOESM5_ESM.xlsx-D341andD425-Unnamed_333
Caption: Across both lines, the essential genes exploited by BETi were enriched for members of **3**  Supplementary Data 3
Genes (5): NPDC1, RHOJ, CMTM3, ITGB7, RABAC1

Column: 41467_2019_10307_MOESM5_ESM.xlsx-D341andD425-Unnamed_334
Caption: Across both lines, the essential genes exploited by BETi were enriched for members of **3**  Supplementary Data 3
Genes (5): CMTM5, NQO1, ITIH5, RIN2, RAPGEF1

Column: 41467_2019_10307_MOESM5_ESM.xlsx-D341andD425-Unnamed_335
Caption: Across both lines, the essential genes exploited by BETi were enriched for members of **3**  Supplementary Data 3
Genes (5): RBCK1, ITM2A, CNGA1, RIOK2, NR1I2

Column: 41467_2019_10307_MOESM5_ESM.xlsx-D341andD425-Unnamed_336
Caption: Across both lines, the essential genes exploited by BETi were enriched for members of **3**  Supplementary Data 3
Genes (5): RP2, NR4A1, JMJD8, RBM47, CNGB1

Column: 41467_2019_10307_MOESM5_ESM.xlsx-D341andD425-Unnamed_337
Caption: Across both lines, the essential genes exploited by BETi were enriched for members of **3**  Supplementary Data 3
Genes (5): NR6A1, CNGB3, RPL10, RCN1, KATNAL2

Column: 41467_2019_10307_MOESM5_ESM.xlsx-D341andD425-Unnamed_338
Caption: Across both lines, the essential genes exploited by BETi were enriched for members of **3**  Supplementary Data 3
Genes (5): RELA, NRXN1, CNR1, RPL19, KCNA4

Column: 41467_2019_10307_MOESM5_ESM.xlsx-D341andD425-Unnamed_339
Caption: Across both lines, the essential genes exploited by BETi were enriched for members of **3**  Supplementary Data 3
Genes (5): KCND1, RTTN, RETSAT, NUAK2, CNR2

Column: 41467_2019_10307_MOESM5_ESM.xlsx-D341andD425-Unnamed_340
Caption: Across both lines, the essential genes exploited by BETi were enriched for members of **3**  Supplementary Data 3
Genes (5): KCTD14, RUFY3, NXF2, RHOB, CNTD1

Column: 41467_2019_10307_MOESM5_ESM.xlsx-D341andD425-Unnamed_341
Caption: Across both lines, the essential genes exploited by BETi were enriched for members of **3**  Supplementary Data 3
Genes (5): S100B, NABP1, CCNP, KCTD20, RNASE2

Column: 41467_2019_10307_MOESM5_ESM.xlsx-D341andD425-Unnamed_342
Caption: Across both lines, the essential genes exploited by BETi were enriched for members of **3**  Supplementary Data 3
Genes (5): RNASEK, KDM6B, OCIAD2, SAP30BP, CNTN2

Column: 41467_2019_10307_MOESM5_ESM.xlsx-D341andD425-Unnamed_343
Caption: Across both lines, the essential genes exploited by BETi were enriched for members of **3**  Supplementary Data 3
Genes (5): RNASET2, OIP5, COL14A1, SAT2, PCLAF

Column: 41467_2019_10307_MOESM5_ESM.xlsx-D341andD425-Unnamed_344
Caption: Across both lines, the essential genes exploited by BETi were enriched for members of **3**  Supplementary Data 3
Genes (5): SCNM1, RNF149, OLIG2, COL22A1, KIAA0408

Column: 41467_2019_10307_MOESM5_ESM.xlsx-D341andD425-Unnamed_345
Caption: Across both lines, the essential genes exploited by BETi were enriched for members of **3**  Supplementary Data 3
Genes (5): ATOSA, SCRG1, COL27A1, RRAS2, OLR1

Column: 41467_2019_10307_MOESM5_ESM.xlsx-D341andD425-Unnamed_346
Caption: Across both lines, the essential genes exploited by BETi were enriched for members of **3**  Supplementary Data 3
Genes (5): S100A16, COL28A1, OR51B2, MEAK7, CAVIN2

Column: 41467_2019_10307_MOESM5_ESM.xlsx-D341andD425-Unnamed_347
Caption: Across both lines, the essential genes exploited by BETi were enriched for members of **3**  Supplementary Data 3
Genes (5): KLC3, COL3A1, S100A2, SEMA3A, OR51B6

Column: 41467_2019_10307_MOESM5_ESM.xlsx-D341andD425-Unnamed_348
Caption: Across both lines, the essential genes exploited by BETi were enriched for members of **3**  Supplementary Data 3
Genes (5): S100A4, COL5A2, SERPINI1, KLC4, OSBPL5

Column: 41467_2019_10307_MOESM5_ESM.xlsx-D341andD425-Unnamed_349
Caption: Across both lines, the essential genes exploited by BETi were enriched for members of **3**  Supplementary Data 3
Genes (5): KLHL5, SAMHD1, P2RX3, SFXN3, COL5A3

Column: 41467_2019_10307_MOESM5_ESM.xlsx-D341andD425-Unnamed_350
Caption: Across both lines, the essential genes exploited by BETi were enriched for members of **3**  Supplementary Data 3
Genes (5): SARDH, COL6A1, SH3BGRL, P2RX4, KRT17

Column: 41467_2019_10307_MOESM5_ESM.xlsx-D341andD425-Unnamed_351
Caption: Across both lines, the essential genes exploited by BETi were enriched for members of **3**  Supplementary Data 3
Genes (5): COL6A2, SIPA1, PACSIN1, SCD, KRT222

Column: 41467_2019_10307_MOESM5_ESM.xlsx-D341andD425-Unnamed_352
Caption: Across both lines, the essential genes exploited by BETi were enriched for members of **3**  Supplementary Data 3
Genes (5): SLC12A6, KRT71, COL6A3, PAK2, SCG2

Column: 41467_2019_10307_MOESM5_ESM.xlsx-D341andD425-Unnamed_353
Caption: Across both lines, the essential genes exploited by BETi were enriched for members of **3**  Supplementary Data 3
Genes (5): SCNN1A, KRT72, SLC15A2, COL9A2, PAPPA

Column: 41467_2019_10307_MOESM5_ESM.xlsx-D341andD425-Unnamed_354
Caption: Across both lines, the essential genes exploited by BETi were enriched for members of **3**  Supplementary Data 3
Genes (5): PBXIP1, LAMA2, SLC26A7, SEC16A, COQ6

Column: 41467_2019_10307_MOESM5_ESM.xlsx-D341andD425-Unnamed_355
Caption: Across both lines, the essential genes exploited by BETi were enriched for members of **3**  Supplementary Data 3
Genes (5): SEMA4B, LAMB2, SLC37A4, PCDH8, CORO2A

Column: 41467_2019_10307_MOESM5_ESM.xlsx-D341andD425-Unnamed_357
Caption: Across both lines, the essential genes exploited by BETi were enriched for members of **3**  Supplementary Data 3
Genes (5): CPA3, SLC7A11, SEZ6L2, PDRG1, LAT

Column: 41467_2019_10307_MOESM5_ESM.xlsx-D341andD425-Unnamed_358
Caption: Across both lines, the essential genes exploited by BETi were enriched for members of **3**  Supplementary Data 3
Genes (5): SLC9A9, CPA4, LDHD, PFKFB1, SFR1

Column: 41467_2019_10307_MOESM5_ESM.xlsx-D341andD425-Unnamed_359
Caption: Across both lines, the essential genes exploited by BETi were enriched for members of **3**  Supplementary Data 3
Genes (5): LGALS12, SFXN3, SLITRK1, PGLYRP1, CRAMP1

Column: 41467_2019_10307_MOESM5_ESM.xlsx-D341andD425-Unnamed_360
Caption: Across both lines, the essential genes exploited by BETi were enriched for members of **3**  Supplementary Data 3
Genes (5): LHCGR, PRAG1, CRB2, SLITRK6, PGM3

Column: 41467_2019_10307_MOESM5_ESM.xlsx-D341andD425-Unnamed_361
Caption: Across both lines, the essential genes exploited by BETi were enriched for members of **3**  Supplementary Data 3
Genes (5): CREB3L1, LIFR, SMARCAL1, PHACTR3, SH3BP5

Column: 41467_2019_10307_MOESM5_ESM.xlsx-D341andD425-Unnamed_362
Caption: Across both lines, the essential genes exploited by BETi were enriched for members of **3**  Supplementary Data 3
Genes (5): LIMA1, SIK3, CRIP1, SMUG1, PHF19

Column: 41467_2019_10307_MOESM5_ESM.xlsx-D341andD425-Unnamed_363
Caption: Across both lines, the essential genes exploited by BETi were enriched for members of **3**  Supplementary Data 3
Genes (5): SOX5, PHTF1, SLC17A5, LIN28B, CRNN

Column: 41467_2019_10307_MOESM5_ESM.xlsx-D341andD425-Unnamed_364
Caption: Across both lines, the essential genes exploited by BETi were enriched for members of **3**  Supplementary Data 3
Genes (5): PHYHD1, SLC25A37, CRX, SMIM26, SPARC

Column: 41467_2019_10307_MOESM5_ESM.xlsx-D341andD425-Unnamed_365
Caption: Across both lines, the essential genes exploited by BETi were enriched for members of **3**  Supplementary Data 3
Genes (5): CRYAA, SLC25A39, SPARCL1, LIPA, PIAS1

Column: 41467_2019_10307_MOESM5_ESM.xlsx-D341andD425-Unnamed_366
Caption: Across both lines, the essential genes exploited by BETi were enriched for members of **3**  Supplementary Data 3
Genes (5): PICALM, SPRED3, CRYBA4, LIPH, SLC29A2

Column: 41467_2019_10307_MOESM5_ESM.xlsx-D341andD425-Unnamed_367
Caption: Across both lines, the essential genes exploited by BETi were enriched for members of **3**  Supplementary Data 3
Genes (5): CRYBB3, SLC30A1, PIGF, LMOD1, SPSB3

Column: 41467_2019_10307_MOESM5_ESM.xlsx-D341andD425-Unnamed_372
Caption: Across both lines, the essential genes exploited by BETi were enriched for members of **3**  Supplementary Data 3
Genes (5): CSF2RA, SNX19, PLAUR, STC1, LPAR2

Column: 41467_2019_10307_MOESM5_ESM.xlsx-D341andD425-Unnamed_373
Caption: Across both lines, the essential genes exploited by BETi were enriched for members of **3**  Supplementary Data 3
Genes (5): LPAR6, STOML1, PLBD2, SPAG4, CSF3

Column: 41467_2019_10307_MOESM5_ESM.xlsx-D341andD425-Unnamed_375
Caption: Across both lines, the essential genes exploited by BETi were enriched for members of **3**  Supplementary Data 3
Genes (5): LRP1, CSRNP3, PLK3, SPTBN1, SUPT7L

Column: 41467_2019_10307_MOESM5_ESM.xlsx-D341andD425-Unnamed_376
Caption: Across both lines, the essential genes exploited by BETi were enriched for members of **3**  Supplementary Data 3
Genes (5): SUSD4, PLSCR3, SQSTM1, CT45A5, LRRC2

Column: 41467_2019_10307_MOESM5_ESM.xlsx-D341andD425-Unnamed_377
Caption: Across both lines, the essential genes exploited by BETi were enriched for members of **3**  Supplementary Data 3
Genes (5): PMAIP1, CTAG2, LRRC34, SYN3, SRPX

Column: 41467_2019_10307_MOESM5_ESM.xlsx-D341andD425-Unnamed_378
Caption: Across both lines, the essential genes exploited by BETi were enriched for members of **3**  Supplementary Data 3
Genes (5): DRC3, ST3GAL1, PMEPA1, SYNJ2, CTHRC1

Column: 41467_2019_10307_MOESM5_ESM.xlsx-D341andD425-Unnamed_379
Caption: Across both lines, the essential genes exploited by BETi were enriched for members of **3**  Supplementary Data 3
Genes (5): SYT1, LRRN4CL, STAT6, CTRB1, PNCK

Column: 41467_2019_10307_MOESM5_ESM.xlsx-D341andD425-Unnamed_380
Caption: Across both lines, the essential genes exploited by BETi were enriched for members of **3**  Supplementary Data 3
Genes (5): SYT3, LSG1, CTRB2, STEAP3, PNMT

Column: 41467_2019_10307_MOESM5_ESM.xlsx-D341andD425-Unnamed_381
Caption: Across both lines, the essential genes exploited by BETi were enriched for members of **3**  Supplementary Data 3
Genes (5): POLD4, LY6G6D, CTSE, TBC1D22B, STX16

Column: 41467_2019_10307_MOESM5_ESM.xlsx-D341andD425-Unnamed_383
Caption: Across both lines, the essential genes exploited by BETi were enriched for members of **3**  Supplementary Data 3
Genes (5): CTU1, TCEAL8, SUPT5H, LY96, PRKCD

Column: 41467_2019_10307_MOESM5_ESM.xlsx-D341andD425-Unnamed_384
Caption: Across both lines, the essential genes exploited by BETi were enriched for members of **3**  Supplementary Data 3
Genes (5): CXCR5, LYSMD1, PRPS1, SUPT6H, TCN2

Column: 41467_2019_10307_MOESM5_ESM.xlsx-D341andD425-Unnamed_385
Caption: Across both lines, the essential genes exploited by BETi were enriched for members of **3**  Supplementary Data 3
Genes (5): CXCR6, LYSMD4, SYNGR2, TCTN2, PRR5L

Column: 41467_2019_10307_MOESM5_ESM.xlsx-D341andD425-Unnamed_386
Caption: Across both lines, the essential genes exploited by BETi were enriched for members of **3**  Supplementary Data 3
Genes (5): CFAP47, MALL, SYVN1, TFPT, PRSS23

Column: 41467_2019_10307_MOESM5_ESM.xlsx-D341andD425-Unnamed_387
Caption: Across both lines, the essential genes exploited by BETi were enriched for members of **3**  Supplementary Data 3
Genes (5): MAMDC2, TGFB3, TACSTD2, PRTN3, PRR32

Column: 41467_2019_10307_MOESM5_ESM.xlsx-D341andD425-Unnamed_388
Caption: Across both lines, the essential genes exploited by BETi were enriched for members of **3**  Supplementary Data 3
Genes (5): TANC1, THBS3, MBNL2, PTGS2, CXXC4

Column: 41467_2019_10307_MOESM5_ESM.xlsx-D341andD425-Unnamed_389
Caption: Across both lines, the essential genes exploited by BETi were enriched for members of **3**  Supplementary Data 3
Genes (5): CYB5R2, MCTS1, TJP3, TAPBP, PTK7

Column: 41467_2019_10307_MOESM5_ESM.xlsx-D341andD425-Unnamed_390
Caption: Across both lines, the essential genes exploited by BETi were enriched for members of **3**  Supplementary Data 3
Genes (5): HACD1, CYP17A1, TLK2, TAX1BP1, MDH1B

Column: 41467_2019_10307_MOESM5_ESM.xlsx-D341andD425-Unnamed_391
Caption: Across both lines, the essential genes exploited by BETi were enriched for members of **3**  Supplementary Data 3
Genes (5): TLR2, MED24, TBC1D9, NECTIN3, CYP2A13

Column: 41467_2019_10307_MOESM5_ESM.xlsx-D341andD425-Unnamed_392
Caption: Across both lines, the essential genes exploited by BETi were enriched for members of **3**  Supplementary Data 3
Genes (5): TMEM100, TCIRG1, CYP2A6, QSOX1, MEGF10

Column: 41467_2019_10307_MOESM5_ESM.xlsx-D341andD425-Unnamed_393
Caption: Across both lines, the essential genes exploited by BETi were enriched for members of **3**  Supplementary Data 3
Genes (5): METTL15, TMEM14A, TGFBI, RAB21, CYP2U1

Column: 41467_2019_10307_MOESM5_ESM.xlsx-D341andD425-Unnamed_394
Caption: Across both lines, the essential genes exploited by BETi were enriched for members of **3**  Supplementary Data 3
Genes (5): RAB22A, TGFBR2, TMEM35A, CYP4F11, ETFBKMT

Column: 41467_2019_10307_MOESM5_ESM.xlsx-D341andD425-Unnamed_395
Caption: Across both lines, the essential genes exploited by BETi were enriched for members of **3**  Supplementary Data 3
Genes (5): RAB23, MFNG, CYSLTR2, TMEM67, TGIF1

Column: 41467_2019_10307_MOESM5_ESM.xlsx-D341andD425-Unnamed_396
Caption: Across both lines, the essential genes exploited by BETi were enriched for members of **3**  Supplementary Data 3
Genes (5): MGST1, TMEM69, TGM2, DAB2, RAD54L

Column: 41467_2019_10307_MOESM5_ESM.xlsx-D341andD425-Unnamed_397
Caption: Across both lines, the essential genes exploited by BETi were enriched for members of **3**  Supplementary Data 3
Genes (5): TNFAIP6, RAG2, MICAL1, DACT2, THBD

Column: 41467_2019_10307_MOESM5_ESM.xlsx-D341andD425-Unnamed_399
Caption: Across both lines, the essential genes exploited by BETi were enriched for members of **3**  Supplementary Data 3
Genes (5): RALGPS2, TIMP1, TOR1AIP2, MLPH, DDAH1

Column: 41467_2019_10307_MOESM5_ESM.xlsx-D341andD425-Unnamed_400
Caption: Across both lines, the essential genes exploited by BETi were enriched for members of **3**  Supplementary Data 3
Genes (5): RASA4, MMACHC, DDC, TPCN2, TIMP2

Column: 41467_2019_10307_MOESM5_ESM.xlsx-D341andD425-Unnamed_401
Caption: Across both lines, the essential genes exploited by BETi were enriched for members of **3**  Supplementary Data 3
Genes (5): TPP1, MOSPD1, DDX25, TINF2, RASD2

Column: 41467_2019_10307_MOESM5_ESM.xlsx-D341andD425-Unnamed_402
Caption: Across both lines, the essential genes exploited by BETi were enriched for members of **3**  Supplementary Data 3
Genes (5): DDX28, TRAK1, RASGEF1C, TKT, MPI

Column: 41467_2019_10307_MOESM5_ESM.xlsx-D341andD425-Unnamed_403
Caption: Across both lines, the essential genes exploited by BETi were enriched for members of **3**  Supplementary Data 3
Genes (5): DDX3Y, TLR4, MPST, RASSF1, TRIM16

Column: 41467_2019_10307_MOESM5_ESM.xlsx-D341andD425-Unnamed_404
Caption: Across both lines, the essential genes exploited by BETi were enriched for members of **3**  Supplementary Data 3
Genes (5): MRGPRE, DDX60L, RBP4, TRIM46, TM7SF2

Column: 41467_2019_10307_MOESM5_ESM.xlsx-D341andD425-Unnamed_406
Caption: Across both lines, the essential genes exploited by BETi were enriched for members of **3**  Supplementary Data 3
Genes (5): TMC8, DEFB103B, MST1, TSPAN11, RELA

Column: 41467_2019_10307_MOESM5_ESM.xlsx-D341andD425-Unnamed_407
Caption: Across both lines, the essential genes exploited by BETi were enriched for members of **3**  Supplementary Data 3
Genes (5): MT3, DEFB109B, TMEM135, RENBP, TTC23

Column: 41467_2019_10307_MOESM5_ESM.xlsx-D341andD425-Unnamed_408
Caption: Across both lines, the essential genes exploited by BETi were enriched for members of **3**  Supplementary Data 3
Genes (5): REXO1, IFT56, TMEM43, DEFB110, MTERF2

Column: 41467_2019_10307_MOESM5_ESM.xlsx-D341andD425-Unnamed_409
Caption: Across both lines, the essential genes exploited by BETi were enriched for members of **3**  Supplementary Data 3
Genes (5): TTLL9, MTHFR, DEFB125, RFX4, TMEM87B

Column: 41467_2019_10307_MOESM5_ESM.xlsx-D341andD425-Unnamed_412
Caption: Across both lines, the essential genes exploited by BETi were enriched for members of **3**  Supplementary Data 3
Genes (5): USP49, DGKZ, MYBPC2, TNIK, RGS18

Column: 41467_2019_10307_MOESM5_ESM.xlsx-D341andD425-Unnamed_413
Caption: Across both lines, the essential genes exploited by BETi were enriched for members of **3**  Supplementary Data 3
Genes (5): UTP25, VCAM1, TNIP1, NAP1L2, RIMS1

Column: 41467_2019_10307_MOESM5_ESM.xlsx-D341andD425-Unnamed_414
Caption: Across both lines, the essential genes exploited by BETi were enriched for members of **3**  Supplementary Data 3
Genes (5): TNKS2, NAT14, DIRAS1, RIN1, VGLL4

Column: 41467_2019_10307_MOESM5_ESM.xlsx-D341andD425-Unnamed_415
Caption: Across both lines, the essential genes exploited by BETi were enriched for members of **3**  Supplementary Data 3
Genes (5): DIRAS3, VPS41, NCCRP1, TOB1, RINL

Column: 41467_2019_10307_MOESM5_ESM.xlsx-D341andD425-Unnamed_416
Caption: Across both lines, the essential genes exploited by BETi were enriched for members of **3**  Supplementary Data 3
Genes (5): DKK1, TOX2, NCKAP5, RNASE1, WDR12

Column: 41467_2019_10307_MOESM5_ESM.xlsx-D341andD425-Unnamed_417
Caption: Across both lines, the essential genes exploited by BETi were enriched for members of **3**  Supplementary Data 3
Genes (5): CFAP52, DKK4, RNASE3, NDST1, TPP1

Column: 41467_2019_10307_MOESM5_ESM.xlsx-D341andD425-Unnamed_418
Caption: Across both lines, the essential genes exploited by BETi were enriched for members of **3**  Supplementary Data 3
Genes (5): RNF128, DLK1, TPRG1L, WDR24, NEIL1

Column: 41467_2019_10307_MOESM5_ESM.xlsx-D341andD425-Unnamed_419
Caption: Across both lines, the essential genes exploited by BETi were enriched for members of **3**  Supplementary Data 3
Genes (5): NFE2, DLX3, RNF41, WDR38, TRIB1

Column: 41467_2019_10307_MOESM5_ESM.xlsx-D341andD425-Unnamed_420
Caption: Across both lines, the essential genes exploited by BETi were enriched for members of **3**  Supplementary Data 3
Genes (5): DNAI3, TRIM8, ROCK2, NFKBID, DMRT2

Column: 41467_2019_10307_MOESM5_ESM.xlsx-D341andD425-Unnamed_421
Caption: Across both lines, the essential genes exploited by BETi were enriched for members of **3**  Supplementary Data 3
Genes (5): YPEL4, TRIO, DNAAF1, NHSL1, RPAP3

Column: 41467_2019_10307_MOESM5_ESM.xlsx-D341andD425-Unnamed_422
Caption: Across both lines, the essential genes exploited by BETi were enriched for members of **3**  Supplementary Data 3
Genes (5): ZC3HC1, RPE, TTC7B, NICN1, DNAH10

Column: 41467_2019_10307_MOESM5_ESM.xlsx-D341andD425-Unnamed_423
Caption: Across both lines, the essential genes exploited by BETi were enriched for members of **3**  Supplementary Data 3
Genes (5): RPS12, DNAH6, NME5, TTC8, ZC4H2

Column: 41467_2019_10307_MOESM5_ESM.xlsx-D341andD425-Unnamed_424
Caption: Across both lines, the essential genes exploited by BETi were enriched for members of **3**  Supplementary Data 3
Genes (5): TXNIP, NME7, DNAJA4, RRAS2, ZEB2

Column: 41467_2019_10307_MOESM5_ESM.xlsx-D341andD425-Unnamed_425
Caption: Across both lines, the essential genes exploited by BETi were enriched for members of **3**  Supplementary Data 3
Genes (5): NMRAL1, DNAJB4, UACA, ZNF112, RSPO1

Column: 41467_2019_10307_MOESM5_ESM.xlsx-D341andD425-Unnamed_426
Caption: Across both lines, the essential genes exploited by BETi were enriched for members of **3**  Supplementary Data 3
Genes (5): RYR1, UGCG, NOBOX, DNAJB5, ZFP82

Column: 41467_2019_10307_MOESM5_ESM.xlsx-D341andD425-Unnamed_427
Caption: Across both lines, the essential genes exploited by BETi were enriched for members of **3**  Supplementary Data 3
Genes (5): NOL8, RYR3, UNC93B1, DNASE1L3, ZFYVE26

Column: 41467_2019_10307_MOESM5_ESM.xlsx-D341andD425-Unnamed_428
Caption: Across both lines, the essential genes exploited by BETi were enriched for members of **3**  Supplementary Data 3
Genes (5): S100A4, NOP10, ZIK1, DND1, VAMP8

Column: 41467_2019_10307_MOESM5_ESM.xlsx-D341andD425-Unnamed_429
Caption: Across both lines, the essential genes exploited by BETi were enriched for members of **3**  Supplementary Data 3
Genes (5): S100A6, VAT1, DNMT3A, ZKSCAN4, NOSIP

Column: 41467_2019_10307_MOESM5_ESM.xlsx-D341andD425-Unnamed_430
Caption: Across both lines, the essential genes exploited by BETi were enriched for members of **3**  Supplementary Data 3
Genes (5): VAV2, NPFFR2, DNTT, SAP30BP, ZKSCAN5

Column: 41467_2019_10307_MOESM5_ESM.xlsx-D341andD425-Unnamed_431
Caption: Across both lines, the essential genes exploited by BETi were enriched for members of **3**  Supplementary Data 3
Genes (5): ZMAT5, NQO1, DOC2B, VIM, SAT1

Column: 41467_2019_10307_MOESM5_ESM.xlsx-D341andD425-Unnamed_432
Caption: Across both lines, the essential genes exploited by BETi were enriched for members of **3**  Supplementary Data 3
Genes (5): SCN11A, DOK7, ZMYND8, NR5A2, VIPR1

Column: 41467_2019_10307_MOESM5_ESM.xlsx-D341andD425-Unnamed_433
Caption: Across both lines, the essential genes exploited by BETi were enriched for members of **3**  Supplementary Data 3
Genes (5): VPS18, SCN1B, DOT1L, NRN1L, ZNF182

Column: 41467_2019_10307_MOESM5_ESM.xlsx-D341andD425-Unnamed_434
Caption: Across both lines, the essential genes exploited by BETi were enriched for members of **3**  Supplementary Data 3
Genes (5): WDR45, DPEP2, ZNF235, NRSN2, SDCBP2

Column: 41467_2019_10307_MOESM5_ESM.xlsx-D341andD425-Unnamed_435
Caption: Across both lines, the essential genes exploited by BETi were enriched for members of **3**  Supplementary Data 3
Genes (5): DPF3, WIPF2, SEMA3D, NRXN1, ZBTB18

Column: 41467_2019_10307_MOESM5_ESM.xlsx-D341andD425-Unnamed_436
Caption: Across both lines, the essential genes exploited by BETi were enriched for members of **3**  Supplementary Data 3
Genes (5): WLS, NSUN6, ZNF239, SEMA4A, DPP10

Column: 41467_2019_10307_MOESM5_ESM.xlsx-D341andD425-Unnamed_437
Caption: Across both lines, the essential genes exploited by BETi were enriched for members of **3**  Supplementary Data 3
Genes (5): SEMA7A, ZNF260, ZNF703, DPPA5, NUDT13

Column: 41467_2019_10307_MOESM5_ESM.xlsx-D458andD283-Genes_in_pathway
Caption: Across both lines, the essential genes exploited by BETi were enriched for members of **3**  Supplementary Data 3
Genes (17): AAAS, CDC45, DKC1, FAU, AK3, ATR, ACTR1A, C1D, CCNA1, ACTL6A, ACO2, ABL1, DNA2, ATM, APAF1, EEF1A1, AHCTF1

Column: 41467_2019_10307_MOESM5_ESM.xlsx-D458andD283-Unnamed_9
Caption: Across both lines, the essential genes exploited by BETi were enriched for members of **3**  Supplementary Data 3
Genes (26): BAX, G6PC1, ATRIP, CDC6, AKT1, ADAM17, FEN1, DNA2, KPNA1, GCK, BANF1, ATR, MRPL13, ADAR, ATM, CAD, CCNA2, NUP107, CLNS1A, AHCTF1, CPSF1, CCNB1, EEF2, ACTB, ANAPC1, ALB

Column: 41467_2019_10307_MOESM5_ESM.xlsx-D458andD283-Unnamed_10
Caption: Across both lines, the essential genes exploited by BETi were enriched for members of **3**  Supplementary Data 3
Genes (29): BCAT1, ADAR, ATRIP, DDX20, AKAP9, CCND1, CCNE1, ARIH1, G6PC2, RPL10, KPNB1, GCKR, CDC25A, CCNB1, ANP32A, AVP, ALG1, FEN1, CANT1, AURKB, CDC45, BRCA1, CDC7, NUP133, HMGA1, CPSF2, LIG1, ANAPC10, FAM153A

Column: 41467_2019_10307_MOESM5_ESM.xlsx-D458andD283-Unnamed_11
Caption: Across both lines, the essential genes exploited by BETi were enriched for members of **3**  Supplementary Data 3
Genes (30): G6PC3, ALMS1, BIRC5, CNOT11, CDC25C, B2M, NUP153, ARIH1, CCND1, GEMIN2, NUP107, FAU, GINS1, RPL10A, CNOT1, CDC25A, CCNB1, ALG10, CPSF3, MCM2, CDC6, CDK2, LIG1, CCNE1, CDA, CASP7, B9D2, KPNA1, CP, ANAPC11

Column: 41467_2019_10307_MOESM5_ESM.xlsx-D458andD283-Unnamed_12
Caption: Across both lines, the essential genes exploited by BETi were enriched for members of **3**  Supplementary Data 3
Genes (27): GCK, NUP155, ANAPC13, RPL10L, CAMK2A, GINS2, GEMIN4, MCM3, CASC3, ANAPC1, BIRC5, CDC45, CCNB2, CMPK1, ALG10B, EIF4E, CDT1, NUP133, CCND2, CDK2, G6PC1, CNOT10, CCNE2, CBX5, NHP2, BMI1, B2M

Column: 41467_2019_10307_MOESM5_ESM.xlsx-D458andD283-Unnamed_13
Caption: Across both lines, the essential genes exploited by BETi were enriched for members of **3**  Supplementary Data 3
Genes (28): MCM4, ANAPC10, NCBP1, GEMIN5, CDC25A, CNOT2, GINS4, NUP107, CMPK2, G6PC2, CCND3, DBF4, CAMK2B, CDC6, ALG11, CLNS1A, CCNA2, NUP153, PCNA, RPL11, BLNK, NUP188, ANAPC2, CCNH, CDKN1A, GCKR, CAD, BUB1

Column: 41467_2019_10307_MOESM5_ESM.xlsx-D458andD283-Unnamed_14
Caption: Across both lines, the essential genes exploited by BETi were enriched for members of **3**  Supplementary Data 3
Genes (29): CNOT10, POLA1, HK1, NUP133, ALG12, CTPS1, CDK1, CCND3, CCNE1, NCBP2, GEMIN6, NUP205, ANAPC4, ANAPC11, BUB1B, CDC7, CDC25A, NUP155, LIG1, CDC25C, MCM5, CDKN1B, CAMK2D, BTRC, G6PC3, CNOT3, E2F1, CCNB1, RPL12

Column: 41467_2019_10307_MOESM5_ESM.xlsx-D458andD283-Unnamed_15
Caption: Across both lines, the essential genes exploited by BETi were enriched for members of **3**  Supplementary Data 3
Genes (29): CCND2, CDC25B, CCNE2, CDC45, GCK, CNOT2, CNOT4, CD44, POLA2, NUP188, HK2, CDT1, CAMK2A, CDK2, ANAPC5, CTPS2, BUB3, GEMIN7, NUP107, CCNE1, MCM2, RPL13, NUP153, MCM10, MCM6, ALG13, E2F2, ANAPC2, NUP210

Column: 41467_2019_10307_MOESM5_ESM.xlsx-D458andD283-Unnamed_16
Caption: Across both lines, the essential genes exploited by BETi were enriched for members of **3**  Supplementary Data 3
Genes (30): CDC45, NCBP1, POLD1, CNOT6, NUP214, DNA2, NUP155, CCNE2, MCM2, CCNH, ANAPC4, DHFR, NUP205, RPL13A, CHEK1, MCM7, E2F3, CAMK2B, KNL1, DCK, CDC25A, NUP133, MCM3, CIITA, HK3, GCKR, CNOT3, ANAPC7, CDC6, ALG14

Column: 41467_2019_10307_MOESM5_ESM.xlsx-D458andD283-Unnamed_17
Caption: Across both lines, the essential genes exploited by BETi were enriched for members of **3**  Supplementary Data 3
Genes (29): MCM3, HEPH, NUP107, NCBP2, CAMK2D, CDCA7, DHFR, NUP153, RPL14, ALG2, RIGI, DBF4, MCM4, CNOT6L, CDC6, ATM, NUP188, FEN1, CDC7, NUP210, ANAPC5, CDC25A, PCNA, DCTD, POLD2, NUP35, SPDL1, GMNN, CNOT4
